Paper: PMC9339662
Source: Rummagene, which extracts columns of genes from supplementary tables. Genes are given as human symbols even where the study used another organism, and not in the table's order.

Column: mmc1.xlsx-Supp_Table_1-Supplemental_Table_1_List_of_primer_pairs_used_for_real-time_RT-PCR
Caption: Multimedia component 1
Genes (36): COL5A2, NAALADL2, NECTIN4, NCF2, GNMT, SPOCK3, CYBA, PRKN, MACROD2, NINL, ARL14, GDF15, ADGRG1, RRAD, SMPD3, FHIT, SRC, SUGCT, LIF, WNT7B, KCNMA1, GAPDH, PAK5, ACTB, ENOX1, IMMP2L, GUSB, WWOX, SLC2A14, SDK1, FOSL1, HS6ST3, CLDN14, LRMDA, PFKFB1, THRSP
